Paper: PMC12208902
Gene lists read by software from the paper's tables and supplementary files (Rummagene). Names were converted to human gene symbols, whatever the organism studied; row order is not kept.

Column: 41375_2025_2628_MOESM1_ESM.pdf-0-Antibody
Genes (9): CD8A CXCL13 CD4 BCL6 ICOS MIB1 TNFRSF8 PDLIM7 TCEAL1

Column: 41375_2025_2628_MOESM1_ESM.pdf-1-Antibody
Genes (5): CD19 PTPRC CD8A ICOS CD4
